Paper: PMC10548686
Source: Rummagene, which extracts columns of genes from supplementary tables. Genes are given as human symbols even where the study used another organism, and not in the table's order.

Column: 13073_2023_Article_1233.nxml--Locus
Caption: In our GWAS analyses, we tested 7,**4**  Results of gene-based tests. Results from gene-based tests with MAGMA representing the joint effects of common SNPs within the named gene (NB: for PC1 no genome-wide significant gene-based results were observed)APOETMEM106BCHI3L1GRIN2DIFFO1DTNBNLRC3SLC22A10GABBR2CASZ1
Genes (6): APOE ARID3B CHI3L1 GRIN2D MYO1D TMEM106B

Column: 13073_2023_Article_1233.nxml--Gene
Genes (10): APOE CASZ1 CHI3L1 DTNB GABBR2 GRIN2D IFFO1 NLRC3 SLC22A10 TMEM106B
